Paper: PMC8639817 (part 2 of 2)
Gene lists read by software from the paper's tables and supplementary files (Rummagene). Names were converted to human gene symbols, whatever the organism studied; row order is not kept.

Column: 41598_2021_2658_MOESM1_ESM.xlsx-t-test_HaCaT_7_days-Gene_names
Caption: test associated with this dataset are presented in the first tab of Supplementary Spreadsheet **S1**  Supplementary Information 1
Genes (1412): AARS1, ABCE1, ABHD10, ABHD11, ABHD14B, ABI1, ACAA1, ACADM, ACADVL, ACAP1, ACAT1, ACAT2, ACIN1, ACLY, ACO2, ACOT13, ACOT7, ACP1, ACTG1, ACTL6A, ACTN1, ACTN4, ACTR1A, ACTR2, ACTR3, ADAR, ADH5, ADIRF, ADISSP, ADK, ADNP, ADPRS, ADRM1, ADSL, ADSS2, AFAP1L2, AGPS, AGR2, AHCY, AHNAK, AHNAK2, AHSA1, AIFM1, AIMP1, AIMP2, AIP, AK1, AK2, AK3, AK4, AKR1A1, AKR1B1, AKR1C2, AKR7A2, ALCAM, ALDH16A1, ALDH18A1, ALDH1A3, ALDH3A1, ALDH3A2, ALDH4A1, ALDH7A1, ALDH9A1, ALDOA, ALDOC, ALPP, ALYREF, ANP32A, ANP32B, ANP32E, ANXA1, ANXA11, ANXA3, ANXA4, ANXA5, ANXA7, ANXA8, AP2A1, AP2A2, AP2B1, AP2M1, APEH, APEX1, API5, APMAP, APOL2, APRT, ARCN1, ARF1, ARF6, ARHGAP1, ARHGDIA, ARHGDIB, ARHGEF7, ARPC1B, ARPC2, ARPC3, ARPC4, ARPC5, ARPC5L, ASS1, ATAD3A, ATIC, ATP1A1, ATP1B3, ATP5F1A, ATP5F1B, ATP5F1C, ATP5F1D, ATP5ME, ATP5MG, ATP5MK, ATP5PB, ATP5PD, ATP5PF, ATP5PO, ATP6V1A, ATP6V1B1, ATP6V1B2, ATP6V1E1, ATP6V1H, ATXN10, ATXN2L, B2M, BACC1, BAG3, BAG6, BANF1, BAX, BCAM, BCL2L13, BCLAF1, BID, BKGD, BLVRA, BLVRB, BOLA2, BPNT1, BRCC3, BROX, BSG, BTF3, BTF3L4, BUB3, C1QBP, C1orf116, CA2, CACYBP, CAD, CALR, CALU, CAND1, CANX, CAP1, CAPG, CAPN1, CAPN2, CAPNS1, CAPRIN1, CAPZA1, CAPZA2, CAPZB, CARHSP1, CARS1, CASK, CASP1, CAST, CAT, CAV1, CAVIN1, CAVIN3, CBR1, CBR3, CBX3, CCAR1, CCAR2, CCDC6, CCT2, CCT3, CCT4, CCT5, CCT6A, CCT7, CCT8, CD109, CD2AP, CD44, CD59, CD9, CDA, CDC37, CDC42, CDC5L, CDH1, CDH3, CDK5, CDV3, CELF1, CFL1, CHCHD3, CHMP4B, CHORDC1, CIAPIN1, CIRBP, CISD1, CKAP4, CKMT1A, CLIC1, CLIC4, CLINT1, CLNS1A, CLTC, CMPK1, CNBP, CNDP2, CNN2, CNN3, CNOT12, CNP, CNPY2, COASY, COMT, COPA, COPB1, COPB2, COPE, COPG1, COPS3, COPS4, COPS6, COPS7A, COPZ1, COQ9, CORO1B, CORO1C, COTL1, COX4I1, COX5A, COX5B, COX6B1, COX6C, COX7A2, CPNE1, CPNE3, CPOX, CPSF6, CPSF7, CRABP2, CRIP1, CRIP2, CRKL, CRYZ, CS, CSE1L, CSK, CSNK1A1, CSNK2A2, CSNK2B, CSRP1, CSTF1, CTBP1, CTNNA1, CTNNA2, CTNNB1, CTNNBL1, CTNND1, CTPS1, CTSB, CTSC, CTSD, CTSH, CTTN, CUTA, CYB5A, CYCS, CYFIP1, CYRIB, DARS1, DAZAP1, DBNL, DBT, DCPS, DCTN2, DDB1, DDOST, DDX1, DDX17, DDX19A, DDX23, DDX39A, DDX39B, DDX42, DDX46, DDX5, DDX6, DECR1, DEK, DENR, DGKA, DHX15, DHX9, DIAPH1, DIDO1, DIS3, DKC1, DLAT, DLD, DLG1, DLST, DNAJA2, DNAJB1, DNAJB11, DNAJC8, DNM1L, DNM2, DNPEP, DNPH1, DPP3, DPY30, DPYSL2, DPYSL3, DSC3, DSG2, DSG3, DSP, DSTN, DTX3L, DTYMK, DUT, DYNC1H1, DYNC1I2, DYNC1LI2, DYNLL1, ECH1, ECHS1, ECI1, ECI2, ECPAS, EDC4, EDF1, EEA1, EEF1A2, EEF1B2, EEF1D, EEF1E1, EEF1G, EEF2, EFHD2, EFTUD2, EGFR, EHD1, EHD2, EHD4, EIF1, EIF2A, EIF2AK2, EIF2S1, EIF2S2, EIF3A, EIF3B, EIF3D, EIF3E, EIF3F, EIF3G, EIF3H, EIF3I, EIF3J, EIF3K, EIF3L, EIF3M, EIF4A1, EIF4A2, EIF4A3, EIF4B, EIF4E, EIF4G1, EIF4G2, EIF4H, EIF5, EIF5B, EIF6, ELAVL1, ELOC, EML2, EML4, ENAH, ENO1, EPB41L1, EPCAM, EPPK1, EPRS1, EPS8L2, ERH, ERO1A, ERP29, ERP44, ESD, ESRP1, ETF1, ETFA, ETFB, ETHE1, EVPL, EWSR1, EXOSC1, EXOSC6, EZR, F11R, FAH, FAHD1, FAM120A, FAM162A, FARSA, FARSB, FASN, FAU, FBL, FBP1, FDPS, FDXR, FEN1, FERMT1, FH, FHL2, FIP1L1, FKBP15, FKBP1A, FKBP2, FKBP3, FKBP4, FLII, FLNA, FLNB, FLOT1, FMR1, FOXK1, FSCN1, FTH1, FTO, FUBP1, FUBP3, FUS, FXR1, G3BP1, G6PD, GALE, GANAB, GAPDH, GART, GCN1, GCSH, GDI1, GDI2, GET3, GFUS, GGCT, GIPC1, GLO1, GLOD4, GLRX3, GLUL, GMDS, GMPR2, GMPS, GNAI2, GNAI3, GNAS, GNB1, GNB2, GNG12, GNPDA1, GNPNAT1, GORASP2, GOT1, GOT2, GPD2, GPI, GPNMB, GPRC5A, GPX1, GPX2, GPX4, GRB7, GRHPR, GRN, GRPEL1, GSN, GSPT1, GSR, GSS, GSTK1, GSTO1, GSTP1, GTF2F1, GTF2F2, GTF2I, H1-0, H1-10, H1-2, H1-4, H1-5, H3-3A, H3C15, H4C1, HADH, HADHA, HADHB, HARS1, HAT1, HCFC1, HDAC1, HDGF, HDHD5, HDLBP, HEBP1, HIBADH, HIBCH, HINT1, HINT2, HK1, HLA-A, HLA-B, HMGA1, HMGB1, HMGB2, HMGB3, HMGCL, HNRNPA0, HNRNPA2B1, HNRNPA3, HNRNPAB, HNRNPC, HNRNPD, HNRNPDL, HNRNPF, HNRNPH1, HNRNPH2, HNRNPH3, HNRNPK, HNRNPL, HNRNPLL, HNRNPM, HNRNPR, HNRNPU, HNRNPUL1, HNRNPUL2, HPGD, HPRT1, HSD17B10, HSD17B4, HSD17B8, HSDL2, HSP90AA1, HSP90AB1, HSP90B1, HSPA2, HSPA4, HSPA5, HSPA8, HSPA9, HSPB1, HSPD1, HSPE1, HSPH1, HTATIP2, HTATSF1, HUWE1, HYOU1, IARS1, IARS2, IDH1, IDH2, IDH3A, IDH3B, IDH3G, IFI16, IGF2BP2, IGF2BP3, IK, IL18, IL1RN, ILF2, ILF3, ILK, IMMT, IMPA1, IMPDH2, INPP4B, INTS3, IPO4, IPO5, IPO7, IQGAP1, IRF2BP2, IRF6, ISOC2, IST1, ISYNA1, ITGA3, ITGA6, ITGAV, ITGB1, ITGB4, ITPA, IVD, IVL, JPT1, JUP, KARS1, KCTD12, KGD4, KHDRBS1, KHSRP, KIF5B, KPNA3, KPNA4, KPNB1, KRT18, LAD1, LAMA3, LAMB3, LAMP1, LAMP2, LAP3, LARS1, LASP1, LCN2, LDHA, LDHB, LGALS1, LGALS3, LGALS3BP, LGALS7, LIMA1, LIN7C, LLGL1, LMNA, LMNB1, LMNB2, LONP1, LPP, LRPPRC, LRRC47, LRRC59, LRRFIP1, LSM2, LSM8, LTA4H, LUC7L2, LYPLA1, LYPLA2, MACROD1, MACROH2A1, MAP2K2, MAP2K3, MAP4, MAPK1, MAPRE1, MAPRE2, MARCKS, MAT2A, MAT2B, MATR3, MBNL1, MCCC1, MCCC2, MCM2, MCM3, MCM4, MCM5, MCM6, MCM7, MCTS1, MDH1, MDH2, MEAK7, METAP1, METAP2, MICALL1, MICOS13, MIF, MINK1, MIX23, MPI, MRE11, MRI1, MRPL1, MRPL12, MRPL13, MRPL15, MRPL28, MRPL39, MRPL46, MRPL49, MRPL53, MRPS22, MRRF, MRTO4, MSH2, MSN, MT-CO2, MTAP, MTHFD1, MTPN, MVP, MYDGF, MYH14, MYH9, MYL6, MYO18A, MYO1B, MYO1C, MYO6, MYOF, NACA, NAGK, NAMPT, NANS, NAP1L1, NAP1L4, NAPRT, NARS1, NASP, NAXE, NCBP1, NCBP2, NCOA5, NCSTN, NDRG1, NDRG2, NDRG3, NDUFA10, NDUFA12, NDUFA13, NDUFA5, NDUFA6, NDUFA7, NDUFA8, NDUFB10, NDUFB4, NDUFB9, NDUFS1, NDUFS3, NDUFS6, NDUFS8, NDUFV1, NDUFV2, NECTIN1, NEDD8, NELFE, NHERF1, NHP2, NIBAN1, NIBAN2, NIF3L1, NIPSNAP1, NIT1, NIT2, NME1, NME2, NMT1, NONO, NOP56, NOP58, NPC2, NPEPL1, NPEPPS, NPM1, NPM3, NQO1, NSF, NSFL1C, NSUN2, NT5C2, NT5DC1, NUCB1, NUCLEOLIN, NUDC, NUDCD2, NUDT21, NUDT5, NUMA1, NUP133, NUP153, NUP155, NUP214, NUP35, NUP37, NUP62, NUP88, NUP93, NUP98, NUTF2, OAS3, OAT, OGDH, OLA1, OPA1, OSTF1, OTUB1, OXCT1, P4HB, PA2G4, PABPC4, PABPN1, PACSIN2, PACSIN3, PAFAH1B1, PAFAH1B2, PAFAH1B3, PAICS, PAK2, PARK7, PARP1, PAWR, PBDC1, PCBP1, PCBP2, PCK2, PCMT1, PCNA, PCNP, PCYOX1, PCYT1A, PDAP1, PDCD10, PDCD4, PDCD5, PDCD6, PDCD6IP, PDHA1, PDHB, PDIA3, PDIA4, PDIA6, PDLIM1, PDLIM4, PDLIM5, PDP1, PDXK, PEA15, PEBP1, PELP1, PFAS, PFDN2, PFDN5, PFKL, PFKM, PFKP, PFN1, PGAM1, PGAM5, PGD, PGK1, PGLS, PGM1, PGM2, PHB1, PHB2, PHGDH, PHPT1, PICALM, PIN1, PIN4, PIP4K2C, PIR, PITHD1, PITPNA, PITPNB, PKM, PKP1, PKP3, PLCB3, PLEC, PLIN3, PLPBP, PLS3, PLXNB2, PML, PMPCA, PMPCB, PNN, PNP, PNPT1, POLDIP2, POLDIP3, POLR1C, POLR2B, POLR2H, PPA1, PPA2, PPIA, PPIB, PPIF, PPIH, PPIL4, PPL, PPM1G, PPME1, PPP1CB, PPP1R12A, PPP1R13L, PPP1R14B, PPP1R7, PPP1R8, PPP2CA, PPP2R1A, PPP2R2A, PPT1, PQBP1, PRDX1, PRDX2, PRDX3, PRDX4, PRDX5, PRDX6, PREP, PRKAR2A, PRKCSH, PRKDC, PRKRA, PRMT1, PRMT5, PRPF19, PRPF31, PRPF4, PRPF40A, PRPF6, PRPF8, PRPS2, PRXL2A, PSAP, PSAT1, PSMA1, PSMA2, PSMA3, PSMA4, PSMA5, PSMA6, PSMA7, PSMB1, PSMB10, PSMB2, PSMB3, PSMB4, PSMB5, PSMB6, PSMB7, PSMB8, PSMB9, PSMC1, PSMC2, PSMC3, PSMC4, PSMC5, PSMC6, PSMD1, PSMD10, PSMD11, PSMD12, PSMD13, PSMD14, PSMD2, PSMD3, PSMD4, PSMD5, PSMD6, PSMD7, PSMD8, PSMD9, PSME1, PSME2, PSME3, PSPC1, PTBP1, PTBP3, PTGES2, PTGES3, PTGR1, PTMA, PTPA, PUF60, PURA, PURB, PXN, PYCARD, PYGB, PYGL, RAB10, RAB14, RAB5C, RAB7A, RAC1, RACK1, RAD21, RAD23B, RAD50, RAE1, RALY, RAN, RANBP1, RANBP2, RANBP3, RANGAP1, RARS1, RAVER1, RBBP4, RBBP7, RBM14, RBM15, RBM25, RBM26, RBM3, RBM39, RBM8A, RBMX, RBX1, RCC1, RCC2, RCN1, RDX, REXO2, RHOA, RIC8A, RMDN1, RNF213, RNH1, RNPEP, RNPS1, RO60, RPA1, RPA2, RPA3, RPL10, RPL10A, RPL11, RPL12, RPL13, RPL14, RPL15, RPL17, RPL18, RPL18A, RPL19, RPL21, RPL22, RPL23, RPL23A, RPL24, RPL27, RPL27A, RPL3, RPL30, RPL32, RPL37A, RPL38, RPL4, RPL5, RPL6, RPL7, RPL7A, RPL8, RPL9, RPLP1, RPLP2, RPN1, RPRD1B, RPS10, RPS11, RPS12, RPS13, RPS14, RPS15, RPS15A, RPS16, RPS17, RPS18, RPS19, RPS2, RPS20, RPS21, RPS23, RPS24, RPS25, RPS28, RPS3, RPS3A, RPS4X, RPS5, RPS6KA1, RPS7, RPS8, RPSA, RRBP1, RSU1, RTCB, RTF2, RTN4, RTRAF, RUVBL1, RUVBL2, S100A10, S100A11, S100A13, S100A14, S100A16, S100A2, S100A6, S100A8, S100A9, S100P, SACK1H, SAE1, SAFB, SAMD9, SAMHD1, SARNP, SART1, SART3, SBDS, SCEL, SCFD1, SCGB1A1, SCP2, SCRN1, SDCBP, SDHA, SDHB, SEC13, SEC16A, SEC23A, SEC23B, SEC24C, SEPHS1, SEPTIN10, SEPTIN11, SEPTIN7, SEPTIN9, SERBP1, SERPINB1, SERPINB13, SERPINB2, SERPINB5, SERPINB6, SERPINB8, SERPINH1, SF1, SF3A1, SF3A3, SF3B1, SF3B2, SF3B3, SF3B4, SF3B5, SF3B6, SFN, SFPQ, SFXN1, SGTA, SH3BGRL, SH3BGRL3, SH3BP1, SH3GL1, SH3GLB2, SHMT1, SHMT2, SKIC8, SKP1, SLC25A22, SLC25A24, SLC25A5, SLC25A6, SLC3A2, SLC7A5, SLFN5, SLIRP, SLK, SLTM, SMAD3, SMARCC2, SMARCE1, SMC1A, SMC2, SMC3, SMS, SMU1, SNCG, SND1, SNRNP200, SNRNP40, SNRNP70, SNRPA, SNRPA1, SNRPC, SNRPD2, SNRPD3, SNRPE, SNU13, SNW1, SNX2, SNX3, SNX6, SOD1, SOD2, SORD, SOX15, SP100, SPINT1, SPTAN1, SPTBN1, SQOR, SQSTM1, SRI, SRM, SRP14, SRP72, SRP9, SRRM2, SRRT, SRSF1, SRSF10, SRSF11, SRSF2, SRSF3, SRSF5, SRSF6, SRSF7, SRSF9, SSB, SSBP1, SSH3, SSR4, SSRP1, ST14, STAT1, STAT3, STAT6, STAU1, STIP1, STK24, STMN1, STOML2, STRAP, STXBP2, SUB1, SUCLA2, SUCLG1, SUCLG2, SUGT1, SUMF2, SUMO1, SUPT16H, SURF6, SVIL, SYNCRIP, TACSTD2, TAF15, TAGLN2, TALDO1, TARDBP, TARS1, TAX1BP3, TBC1D2, TBCA, TBL1XR1, TCEA1, TCERG1, TCOF1, TCP1, TES, TFAM, TFG, TFRC, TGFBI, THOP1, THRAP3, THYN1, TIMM13, TIMM44, TIMM8A, TJP1, TJP2, TKFC, TKT, TLN1, TMED10, TMOD3, TMPO, TMSB10, TMSB4X, TNFAIP2, TNPO3, TNS3, TOMM22, TOMM34, TOMM40, TOMM70, TOR1AIP1, TP53, TP53BP1, TP63, TPD52, TPD52L2, TPI1, TPM3, TPM4, TPP1, TPR, TPT1, TRA2A, TRA2B, TRAP1, TRIM25, TRIM28, TRIM29, TRIP10, TRIP6, TRMT6, TRMT61A, TSFM, TSLIG3B, TSN, TTC1, TTLL12, TUBA1B, TUBA1C, TUBA4A, TUBB, TUBB3, TUBB4B, TUBB6, TUBB8, TUFM, TWF1, TWF2, TXN, TXNDC12, TXNDC17, TXNDC5, TXNL1, TXNRD2, TYMP, U2AF1, U2AF2, U2SURP, UBA1, UBA2, UBA5, UBAP2L, UBE2I, UBE2L3, UBE2M, UBQLN1, UBXN1, UCHL3, UCHL5, UFM1, UGDH, UGGT1, UGP2, UMPS, UNC45A, UPF1, UQCRB, UQCRC1, UQCRC2, UQCRH, USO1, USP14, USP5, USP7, VARS1, VASP, VAT1, VAV2, VBP1, VCL, VCP, VDAC1, VDAC2, VPS26A, VPS29, VPS35, VPS4B, VTA1, WARS1, WASF2, WASL, WBP11, WDR1, WDR5, WDR77, XPNPEP1, XPO1, XRCC5, XRCC6, XRN2, YAP1, YARS1, YBX1, YBX3, YWHAB, YWHAE, YWHAG, YWHAH, YWHAQ, YWHAZ, ZC3HAV1, ZNF207, ZNF326, ZNRD2, ZYX

Column: 41598_2021_2658_MOESM1_ESM.xlsx-t-test_secretome_transfer-Gene_names
Caption: test associated with this dataset are presented in the first tab of Supplementary Spreadsheet **S1**  Supplementary Information 1
Genes (1409): AARS1, AASDHPPT, ABCE1, ABCF1, ABCF2, ABI1, ACADM, ACADVL, ACAP1, ACAT1, ACAT2, ACBD3, ACIN1, ACLY, ACO2, ACOT7, ACP1, ACTG1, ACTL6A, ACTN1, ACTN4, ACTR1A, ACTR2, ACTR3, ADAR, ADH5, ADIRF, ADISSP, ADK, ADPGK, ADRM1, ADSL, ADSS2, AFAP1L2, AGPS, AHCY, AHNAK, AHNAK2, AHSA1, AIFM1, AIMP1, AIMP2, AIP, AK1, AK2, AK4, AKR1A1, AKR1B1, AKR7A2, ALCAM, ALDH18A1, ALDH1A3, ALDH7A1, ALDH9A1, ALDOA, ALDOC, ALPP, ALYREF, ANLN, ANP32A, ANP32B, ANP32E, ANXA1, ANXA11, ANXA3, ANXA4, ANXA5, ANXA7, ANXA8, AP1B1, AP2A1, AP2B1, AP3D1, APEH, APEX1, API5, APMAP, APRT, ARCN1, ARFGAP2, ARHGAP1, ARHGDIA, ARHGDIB, ARPC1B, ARPC2, ARPC3, ARPC4, ARPC5, ARPC5L, ASNS, ASS1, ATAD3A, ATIC, ATP1A1, ATP5F1A, ATP5F1B, ATP5F1C, ATP5PB, ATP5PD, ATP5PF, ATP5PO, ATP6V1A, ATP6V1B2, ATP6V1E1, ATXN10, ATXN2L, B2M, BAG2, BAG3, BAG6, BAIAP2, BANF1, BCAS2, BCCIP, BCLAF1, BICD2, BID, BLVRA, BLVRB, BOLA2, BOP1, BRIX1, BSG, BTF3, BTF3L4, BUB3, BUD31, BZW1, BZW2, C1QBP, C1orf116, CA2, CAB39, CACYBP, CAD, CALR, CALU, CAND1, CANX, CAP1, CAPG, CAPN1, CAPN2, CAPNS1, CAPRIN1, CAPZA1, CAPZA2, CAPZB, CARHSP1, CARS1, CAST, CAT, CAV1, CAVIN1, CAVIN3, CBFB, CBR1, CBR3, CBX3, CCAR2, CCDC124, CCDC6, CCDC86, CCT2, CCT3, CCT4, CCT5, CCT6A, CCT7, CCT8, CD109, CD44, CD59, CDC20, CDC37, CDC42, CDC5L, CDC73, CDH3, CDK1, CDV3, CELF1, CETN2, CFL1, CHCHD3, CHERP, CHMP4B, CHORDC1, CHP1, CIAO1, CIAPIN1, CIRBP, CKAP4, CKAP5, CKMT1A, CLIC1, CLIC4, CLINT1, CLNS1A, CLPX, CLTB, CLTC, CLUH, CMPK1, CNBP, CNDP2, CNN2, CNN3, CNOT12, CNP, CNPY2, COASY, COLGALT1, COMT, COPA, COPB1, COPB2, COPE, COPG1, COPS2, COPS3, COPS4, COPS5, COPS6, COPS7A, COPS8, COPZ1, CORO1B, CORO1C, COTL1, COX4I1, COX5A, COX5B, COX6B1, CPNE1, CPNE3, CPOX, CPSF6, CPSF7, CPT1A, CRABP2, CRIP1, CRIP2, CRKL, CRYZ, CS, CSDE1, CSE1L, CSK, CSNK2B, CSRP1, CTBP2, CTNNA1, CTNNB1, CTNNBL1, CTNND1, CTPS1, CTSB, CTSD, CTTN, CUTA, CYB5A, CYC1, CYCS, CYFIP1, CYRIB, DARS1, DARS2, DAZAP1, DBNL, DCTN1, DCTN2, DCTPP1, DDB1, DDOST, DDX1, DDX17, DDX18, DDX19A, DDX21, DDX27, DDX39A, DDX39B, DDX42, DDX46, DDX5, DDX54, DDX56, DDX6, DECR1, DEK, DENR, DHX15, DHX9, DIAPH1, DIS3, DKC1, DLAT, DLD, DLG1, DLST, DNAJA1, DNAJA2, DNAJB1, DNAJB11, DNAJC7, DNAJC8, DNAJC9, DNM1L, DNM2, DNPEP, DNPH1, DPP3, DPYSL2, DPYSL3, DRG1, DSG2, DSG3, DSP, DSTN, DUT, DYNC1H1, DYNC1I2, DYNC1LI1, DYNC1LI2, DYNLL1, DYNLRB1, EBNA1BP2, ECHS1, ECI1, ECPAS, EDC4, EDF1, EEA1, EEF1A2, EEF1B2, EEF1D, EEF1E1, EEF1G, EEF2, EFHD2, EFTUD2, EGFR, EHD1, EHD2, EHD4, EIF2A, EIF2AK2, EIF2B3, EIF2S1, EIF2S2, EIF3A, EIF3B, EIF3D, EIF3E, EIF3F, EIF3G, EIF3H, EIF3I, EIF3J, EIF3K, EIF3L, EIF3M, EIF4A1, EIF4A3, EIF4B, EIF4E, EIF4G1, EIF4G2, EIF4H, EIF5, EIF5B, EIF6, ELAC2, ELAVL1, ELOC, EMG1, ENAH, ENO1, ENSA, EPB41L1, EPCAM, EPPK1, EPRS1, EPS8L2, ERH, ERO1A, ERP29, ERP44, ESD, ESRP1, ETF1, ETFA, ETFB, EVPL, EWSR1, EXOSC1, EXOSC2, EXOSC6, EXOSC8, EZR, F11R, F3, FAH, FAM120A, FARSA, FARSB, FASN, FAU, FBL, FEN1, FERMT1, FGFBP1, FH, FHL2, FIP1L1, FKBP15, FKBP1A, FKBP3, FKBP4, FLII, FLNA, FLNB, FOSL1, FOXK1, FSCN1, FTH1, FUBP1, FUBP3, FUS, FXR1, FXR2, G3BP1, G3BP2, G6PD, GALE, GANAB, GAPDH, GART, GATAD2A, GCLM, GCN1, GDI1, GDI2, GET3, GFM1, GFPT1, GFUS, GGCT, GIPC1, GLO1, GLOD4, GLRX3, GLS, GMFB, GMPPB, GMPS, GNAI2, GNAI3, GNAS, GNB1, GNB2, GNL2, GNL3, GNPDA1, GORASP2, GOT1, GOT2, GPD2, GPI, GPRC5A, GPX1, GRHPR, GRPEL1, GRSF1, GRWD1, GSDME, GSPT1, GSR, GSS, GSTK1, GSTO1, GSTP1, GTF2F1, GTF2F2, GTF2I, GTF3C4, H1-0, H1-10, H1-2, H1-4, H1-5, H3-3A, H3C15, H4C1, HADH, HADHA, HADHB, HARS1, HAT1, HCFC1, HDAC1, HDGF, HDLBP, HEBP1, HIBADH, HINT1, HK1, HLA-A, HLA-B, HMBS, HMGA1, HMGB1, HMGB2, HMOX2, HNRNPA0, HNRNPA2B1, HNRNPA3, HNRNPAB, HNRNPD, HNRNPDL, HNRNPF, HNRNPH1, HNRNPH2, HNRNPH3, HNRNPK, HNRNPL, HNRNPM, HNRNPR, HNRNPU, HNRNPUL1, HNRNPUL2, HPRT1, HSD17B10, HSD17B4, HSDL2, HSP90AA1, HSP90AB1, HSP90B1, HSPA4, HSPA5, HSPA8, HSPA9, HSPB1, HSPBP1, HSPD1, HSPE1, HSPH1, HTATIP2, HUWE1, HYOU1, IARS1, IARS2, IDH1, IDH3A, IDH3B, IDH3G, IFI16, IFIT3, IGBP1, IGF2BP2, IGF2BP3, IK, IL18, IL1RN, ILF2, ILF3, ILK, ILKAP, IMMT, IMPDH1, IMPDH2, INF2, IPO4, IPO5, IPO7, IQGAP1, IRF2BP2, IRF6, ITCH, ITGA2, ITGA3, ITGA6, ITGB1, ITGB4, ITPA, ITPK1, IVL, JPT1, JUP, KARS1, KCTD12, KGD4, KHDRBS1, KHSRP, KIF23, KIF5B, KLC1, KPNA2, KPNA3, KPNA4, KPNB1, KRT18, LAD1, LAMA3, LAMB3, LAMC2, LAMP1, LAMP2, LAP3, LARP4, LARS1, LASP1, LDHA, LDHB, LGALS1, LGALS3, LGALS7, LIMA1, LIN7C, LMNA, LMNB1, LMNB2, LRPPRC, LRRC47, LRRC59, LRRFIP1, LSM2, LSM3, LSM7, LSM8, LTA4H, LUC7L2, LYPLA1, LYPLA2, MACROH2A1, MAP2K1, MAP2K2, MAP4, MAP4K4, MAPK1, MAPRE1, MAPRE2, MARCKS, MAT2A, MAT2B, MATR3, MBNL1, MCM2, MCM3, MCM4, MCM5, MCM6, MCM7, MCTS1, MDH1, MDH2, METAP1, METAP2, MIF, MISP, MIX23, MMP14, MRI1, MRPL1, MRPL12, MRPL13, MRPL45, MRPL49, MRPS22, MRPS23, MRPS9, MRRF, MRTO4, MSH2, MSN, MT-CO2, MTA2, MTAP, MTCH2, MTHFD1, MTPN, MTREX, MVP, MYBBP1A, MYDGF, MYG1, MYH14, MYH9, MYL6, MYO1B, MYO1C, MYOF, NAA50, NACA, NAE1, NAMPT, NANS, NAP1L1, NAP1L4, NARS1, NASP, NAT10, NCBP1, NCOA5, NDUFA10, NDUFA13, NDUFA5, NDUFA8, NDUFB10, NDUFB9, NDUFS1, NDUFS3, NDUFS6, NDUFS8, NDUFV1, NEDD8, NELFE, NHERF1, NHP2, NIBAN1, NIBAN2, NIFK, NIT2, NME1, NMT1, NOB1, NOLC1, NONO, NOP2, NOP56, NOP58, NOSIP, NPC2, NPEPPS, NPM1, NPM3, NPTN, NQO1, NSFL1C, NSUN2, NT5DC1, NTMT1, NUCB1, NUCLEOLIN, NUDC, NUDCD3, NUDT1, NUDT21, NUDT5, NUFIP2, NUMA1, NUP155, NUP188, NUP214, NUP35, NUP37, NUP62, NUP88, NUP93, NUP98, NUTF2, NXN, OAT, OGDH, OGFR, OLA1, OSTF1, OTUB1, P4HA1, P4HB, PA2G4, PABPC1, PABPC4, PABPN1, PACSIN2, PACSIN3, PAFAH1B1, PAFAH1B2, PAFAH1B3, PAICS, PAK2, PAPSS1, PARK7, PARP1, PAWR, PBDC1, PBK, PCBP1, PCBP2, PCMT1, PCNA, PCNP, PCYT1A, PDAP1, PDCD10, PDCD5, PDCD6, PDCD6IP, PDHB, PDIA3, PDIA4, PDIA6, PDLIM1, PDLIM2, PDLIM4, PDLIM5, PDLIM7, PDXK, PEA15, PEBP1, PELP1, PES1, PFAS, PFDN1, PFDN2, PFDN5, PFDN6, PFKL, PFKM, PFKP, PFN1, PGAM1, PGAM5, PGD, PGK1, PGLS, PGM1, PHB1, PHB2, PHGDH, PHPT1, PICALM, PIN1, PIN4, PIR, PITPNA, PITPNB, PKM, PKP1, PKP3, PLEC, PLIN3, PLOD1, PLOD3, PLS3, PML, PMM2, PMPCA, PMPCB, PNN, PNP, POFUT1, POLDIP2, POLE3, POLR1C, POLR2H, PPA1, PPIA, PPIB, PPID, PPIF, PPIH, PPIL1, PPL, PPM1G, PPME1, PPP1CA, PPP1CB, PPP1CC, PPP1R12A, PPP1R13L, PPP1R14B, PPP1R18, PPP1R7, PPP2R1A, PPP2R2A, PQBP1, PRDX1, PRDX2, PRDX3, PRDX4, PRDX5, PRDX6, PREP, PRKAR1A, PRKAR2A, PRKCSH, PRKDC, PRMT1, PRMT5, PRNP, PRPF19, PRPF4, PRPF40A, PRPF6, PRPF8, PRPS1, PRPS2, PRXL2A, PSAP, PSAT1, PSMA1, PSMA2, PSMA3, PSMA4, PSMA5, PSMA6, PSMA7, PSMB1, PSMB2, PSMB3, PSMB4, PSMB5, PSMB6, PSMB7, PSMB8, PSMB9, PSMC1, PSMC2, PSMC3, PSMC4, PSMC5, PSMC6, PSMD1, PSMD10, PSMD11, PSMD12, PSMD13, PSMD14, PSMD2, PSMD3, PSMD4, PSMD5, PSMD6, PSMD7, PSMD8, PSMD9, PSME1, PSME2, PSME3, PSME3IP1, PSMG1, PSPC1, PTBP1, PTBP3, PTGES2, PTGES3, PTMA, PTPA, PTRH2, PUF60, PURA, PUS7, PXN, PYCARD, PYGB, PYGL, RAB14, RAB1B, RAB21, RAB2A, RAB5C, RAB7A, RACK1, RAD23B, RAD50, RAE1, RALA, RALY, RAN, RANBP1, RANBP2, RANBP3, RANGAP1, RARS1, RBBP4, RBBP7, RBM10, RBM14, RBM22, RBM25, RBM26, RBM3, RBM39, RBM8A, RBX1, RCC1, RCC2, RCN1, RDX, REXO2, RFC2, RFC4, RHOA, RNF213, RNH1, RNPEP, RNPS1, RO60, RPA1, RPA2, RPA3, RPL10, RPL10A, RPL11, RPL12, RPL13, RPL13A, RPL14, RPL15, RPL17, RPL18, RPL18A, RPL19, RPL21, RPL22, RPL23, RPL23A, RPL24, RPL26, RPL27, RPL27A, RPL28, RPL29, RPL3, RPL30, RPL31, RPL32, RPL34, RPL35, RPL35A, RPL36, RPL37A, RPL38, RPL4, RPL5, RPL6, RPL7, RPL7A, RPL8, RPL9, RPLP1, RPLP2, RPN1, RPN2, RPRD1B, RPS10, RPS11, RPS12, RPS13, RPS14, RPS15, RPS15A, RPS16, RPS17, RPS18, RPS19, RPS2, RPS20, RPS21, RPS23, RPS24, RPS25, RPS27, RPS28, RPS29, RPS3, RPS3A, RPS4X, RPS5, RPS6, RPS6KA1, RPS7, RPS8, RPS9, RPSA, RRBP1, RRM1, RRP12, RRP15, RRS1, RSL1D1, RSU1, RTCB, RTN4, RTRAF, RUVBL1, RUVBL2, S100A10, S100A11, S100A13, S100A14, S100A16, S100A2, S100A6, SACK1H, SAE1, SAFB, SAFB2, SAMD9, SARNP, SART1, SBDS, SCFD1, SCP2, SCRN1, SDCBP, SDF2L1, SDF4, SDHA, SDHB, SEC13, SEC16A, SEC23B, SEC24C, SEPHS1, SEPTIN11, SEPTIN7, SEPTIN9, SERBP1, SERPINB1, SERPINB13, SERPINB2, SERPINB5, SERPINB6, SERPINB8, SERPINH1, SF1, SF3A1, SF3A2, SF3A3, SF3B1, SF3B2, SF3B3, SF3B4, SF3B5, SF3B6, SFN, SFPQ, SGTA, SH3BGRL, SH3BGRL3, SH3BP1, SH3GL1, SH3GLB2, SHMT1, SHMT2, SKIC8, SKP1, SLC1A5, SLC25A22, SLC25A24, SLC25A5, SLC3A2, SLC7A5, SLFN5, SLIRP, SLK, SMAD3, SMC1A, SMC2, SMC3, SMC4, SMNDC1, SMS, SMU1, SNAP29, SNCG, SND1, SNRNP200, SNRNP40, SNRNP70, SNRPA, SNRPA1, SNRPC, SNRPD1, SNRPD2, SNRPD3, SNRPE, SNRPF, SNU13, SNW1, SNX3, SNX6, SOD1, SOD2, SORD, SOX15, SPAG9, SPATS2L, SPIN1, SPTAN1, SPTBN1, SPTLC1, SQOR, SQSTM1, SRI, SRM, SRP14, SRP72, SRP9, SRRM2, SRRT, SRSF1, SRSF10, SRSF11, SRSF2, SRSF3, SRSF6, SRSF7, SRSF9, SSB, SSBP1, SSR4, SSRP1, ST14, STAT1, STAT3, STAU1, STIM1, STIP1, STK24, STMN1, STOML2, STRAP, STXBP2, SUB1, SUCLA2, SUCLG1, SUGT1, SUMF2, SUMO1, SUPT16H, SURF6, SYNCRIP, TACSTD2, TAF15, TAGLN2, TALDO1, TARDBP, TARS1, TAX1BP3, TBCA, TBL1XR1, TBL3, TCEA1, TCERG1, TCOF1, TCP1, TES, TF, TFG, TFRC, TGFBI, THOP1, THRAP3, TIAL1, TIMM13, TIMM44, TIPRL, TJP1, TJP2, TK1, TKFC, TKT, TLN1, TMED10, TMOD3, TMPO, TMSB4X, TNC, TNPO1, TNS4, TOM1L2, TOMM22, TOMM34, TOMM40, TOMM70, TOP2A, TOR1AIP1, TP63, TPD52, TPD52L2, TPI1, TPM3, TPM4, TPP2, TPR, TPT1, TRA2A, TRA2B, TRAP1, TRIM25, TRIM28, TRIM29, TRIP6, TRMT10C, TRMT112, TRMT6, TRMT61A, TSFM, TSLIG3B, TSN, TSNAX, TSR1, TTC1, TTLL12, TUBA1B, TUBA1C, TUBA4A, TUBB, TUBB2B, TUBB3, TUBB4B, TUBB6, TUBB8, TUFM, TWF1, TWF2, TXLNA, TXN, TXNDC17, TXNDC5, TXNL1, TXNRD1, TYMP, U2AF1, U2AF2, U2SURP, UAP1, UBA1, UBA2, UBA5, UBAP2L, UBE2C, UBE2I, UBE2L3, UBE2M, UBE2N, UBE2V1, UBE2Z, UBQLN1, UBXN1, UCHL3, UCHL5, UFD1, UFM1, UGDH, UGP2, UMPS, UNC45A, UPF1, UPP1, UQCRB, UQCRC1, UQCRC2, UQCRH, USO1, USP10, USP14, USP5, USP7, UTP18, VAMP8, VARS1, VASP, VAT1, VAV2, VBP1, VCL, VCP, VDAC1, VDAC2, VPS26A, VPS35, VPS4B, VTA1, WARS1, WASF2, WBP11, WDR1, WDR12, WDR5, WDR77, XPNPEP1, XPO1, XPO5, XRCC5, XRCC6, XRN2, YAP1, YARS1, YBX1, YBX3, YLPM1, YWHAB, YWHAE, YWHAG, YWHAH, YWHAQ, YWHAZ, ZC3H15, ZC3HAV1, ZNF207, ZNF326, ZNRD2, ZPR1, ZYX

Column: 41598_2021_2658_MOESM3_ESM.xlsx-Exclusive_in_UVA_samples-Gene_names
Caption: down-regulated proteins in NHEK secretome is available in the first tab of Supplementary Spreadsheet **S3**  Supplementary Information 3
Genes (280): ABHD14B, ABRACL, ACAT2, ACYP1, ADH5, ADIRF, ADK, ADSS2, AHNAK2, AIMP2, ALYREF, AP1G1, AP2A1, APEH, APEX1, APRT, ARHGDIB, ATOX1, ATP6V1A, BANF1, BCAP31, BLVRA, BOLA2, C1orf116, CAB39, CAPNS1, CAPRIN1, CARS1, CAVIN1, CBR1, CCDC124, CCT3, CCT4, CCT5, CCT6A, CCT7, CDK6, CDKN2A, CDV3, CHORDC1, CKAP4, CKMT1A, CLIC4, CNBP, CNN2, CNOT12, COLGALT1, COPA, COPB2, COPE, COPG1, COPS2, COPS6, COPZ1, CORO1B, CRYZ, CS, CSE1L, CSRP2, CTNNA1, CYB5R2, CYCS, CYRIB, DARS1, DBN1, DCPH1, DCPS, DCTN1, DCTN2, DDX1, DDX6, DFFA, DLD, DNAJB1, DNM1L, DNPH1, DSP, DUSP3, DYNC1H1, ECHS1, EEF1D, EIF2S1, EIF3B, EIF3G, EIF3I, EIF4E, ELOC, EPRS1, ERAP1, ESD, ETF1, ETHE1, FARSA, FARSB, FBLIM1, FDPS, FERMT1, FH, FHL2, FKBP9, FNTA, FUBP1, GCLC, GCLM, GET3, GGCT, GLRX3, GNB1, GRPEL1, GYG1, HADH, HAGH, HEBP2, HGS, HINT1, HK1, HMGA1, HMGCS1, HMOX2, HNRNPF, HNRNPH3, IARS1, IDI1, IL1RN, ILF3, IMPA1, IPO5, IRF6, JPT1, KARS1, LAP3, LMNB1, LMNB2, LRRC59, LRRFIP1, LYPLA1, MACF1, MAP7D1, MAPRE1, MAT2A, MEAK7, MTDH, MVP, MX1, MYO1B, NAGK, NAMPT, NAPA, NARS1, NDRG1, NIBAN2, NIT2, NONO, NRBP1, NUDC, NUDT21, OAT, OPTN, PACSIN2, PAFAH1B3, PBDC1, PCNP, PDLIM4, PDXK, PEA15, PFDN2, PFDN4, PFDN5, PFKP, PFN2, PGLS, PGM2, PHPT1, PLIN3, PPA2, PPID, PPME1, PPP1CA, PPP1R14B, PPP2R2A, PREP, PRKACA, PRMT1, PSAT1, PSMB4, PSMB7, PSMC1, PSMC2, PSMC4, PSMC5, PSMD1, PSMD11, PSMD3, PSMD7, PSMD9, PTPN11, PXN, PYCARD, RACK1, RAP1GDS1, RARS1, RBBP4, RBP1, RCN2, RMDN1, RNPEP, RPL9, RPLP1, RPS10, RPS2, RPS20, RPS25, RPS3, RPS3A, RPS5, RTN4, RUVBL1, S100A13, S100A8, SEC22B, SEC23A, SEC24C, SEC31A, SEPTIN11, SEPTIN9, SERBP1, SERPINB6, SERPINB8, SGTA, SH3KBP1, SMS, SND1, SNX12, SNX6, SORD, SRI, STAM, STAMBP, STAT1, STRAP, STX7, TBCB, TES, TGM2, TIGAR, TMOD3, TOLLIP, TPD52L2, TRIM25, TUBB6, TUFM, TWF1, TWF2, TYMP, U2AF2, UAP1, UBA6, UBE2D2, UBE2K, UBE2M, UBE2Z, UBLCP1, UFC1, UROD, USO1, USP5, VAPA, VARS1, VASP, VPS26A, VPS35, VTA1, WARS1, XPNPEP1, XRCC5, XRCC6, YARS1, YBX1, YKT6, ZYX

Column: 41598_2021_2658_MOESM3_ESM.xlsx-Exclusive_in_Control_samples-Gene_names
Caption: down-regulated proteins in NHEK secretome is available in the first tab of Supplementary Spreadsheet **S3**  Supplementary Information 3
Genes (13): AGRN, CPA4, CTSV, DSC3, ECM1, INHBA, MMP10, NUDT9, PLTP, PTHLH, SDC4, SERPINE1, SPARC

Column: 41598_2021_Article_2658.nxml--Process
Caption: Hierarchical clustering of **1**  Differentially regulated proteins in HaCaT cells treated with conditioned medium from senescent keratinocytes (proteins are associated with major significantly enriched GO-terms)Immune systemS100A2SERPINB1SERPINB13CAPGLGALS3SERPINB2CTSBSERPINB5S100A14S100A11SERPINB8S100A10IRF6S100A16Oxidative stressGSTK1TXNDC17AKR1A1GSTP1GSRRespiratory functionCOX6B1SDHBNDUFA10Keratinocyte proliferationLAMA3LAMC2LAMB3CRABP2PSAPFERMT1ITG6ASRSF6CD109KRT18
Genes (31): AKR1A1, CAPG, CD109, COX6B1, CRABP2, CTSB, FERMT1, GSR, GSTK1, GSTP1, IRF6, KRT18, LAMA3, LAMB3, LAMC2, LGALS3, NDUFA10, PSAP, S100A10, S100A11, S100A14, S100A16, S100A2, SDHB, SERPINB1, SERPINB13, SERPINB2, SERPINB5, SERPINB8, SRSF6, TXNDC17
